Paper: PMC7396143
Source: Rummagene, which extracts columns of genes from supplementary tables. Genes are given as human symbols even where the study used another organism, and not in the table's order.

Column: main.nxml--Description
Caption: of fish TLR/NLR proteins with specific PAMPs and downstream signaling molecules are summarized in **Table 2**  A list of fish TLR/NLR structures and their interaction with PAMP or downstream molecules reported in silico or experimental methodsTLR2TLR3TLR5TLR22TLR27NOD1NOD2
Genes (8): NOD2, TLR1, TLR3, TLR4, TLR5, TLR7, TLR8, TLR9

Column: main.nxml--TLR_NLR
Genes (5): NOD1, NOD2, TLR2, TLR3, TLR5
